Source: Rummagene, which extracts columns of genes from supplementary tables. Genes are given as human symbols even where the study used another organism, and not in the table's order.

Genes (25): NTF3, MX1, RSAD2, IFIT1, B2M, RPTOR, ADAR, CSMD1, USP18, VRK2, NLRC5, EBF4, HLA-A, IFI44L, SEPTIN9, STAT3, IFITM1, EPSTI1, PDE7A, PARP11, CKB, DDX60, IFIT3, OAS2, PLSCR1
Column: 41584_2023_Article_932.nxml--Gene
Caption: or hypermethylated in studies of pSS are differentially expressed at the mRNA level (Table **2**)  Top sites identified as differentially methylated in primary Sjögren syndromeIFI44LADARRSAD2VRK2PARP9–DTX3LPLSCR1DDX60HLA-ACSMD1LOC286177PDE7AIFIT3IFIT1IFITM1PARP11NTF3OAS2EPSTI1CKBB2MNLRC5STAT3SEPTIN9RPTOREBF4MX1USP18

Paper: PMC10010657
